Paper: PMC8894594
Gene lists read by software from the paper's tables and supplementary files (Rummagene). Names were converted to human gene symbols, whatever the organism studied; row order is not kept.

Column: Table_10.xlsx-Sheet1-Unnamed_0
Caption: Click here for additional data file
Genes (6): MCM10, MRE11, POLA1, RAD51, RAD54L, RFC4

Column: Table_1.xlsx-Sheet2-UBE2N
Caption: Click here for additional data file
Genes (6): BRIP1, MMS22L, MRE11, POLA1, POLQ, WDR76

Column: Table_1.xlsx-Sheet2-MRE11A
Caption: Click here for additional data file
Genes (6): ISG15, POLQ, SLF1, UBE2N, UBE2V2, WDR76

Column: Table_1.xlsx-Sheet2-POLA1
Caption: Click here for additional data file
Genes (8): FOXM1, MMS22L, MRE11, NEIL3, POLQ, RFC4, SLF1, UBE2N

Column: Table_1.xlsx-Sheet2-UBE2V2
Caption: Click here for additional data file
Genes (8): CDKN2D, ESCO2, ETAA1, FOXM1, NEIL3, RAD51, SLF1, XRCC2

Column: Table_1.xlsx-Sheet2-Unnamed_6
Caption: Click here for additional data file
Genes (7): ATAD5, DEK, PMS2, RAD51, RAD54L, SLF1, UBE2N

Column: Table_1.xlsx-Sheet2-Unnamed_7
Caption: Click here for additional data file
Genes (6): DEK, ETAA1, MCM8, MRE11, PMS2, UBE2N

Column: Table_1.xlsx-Sheet2-Unnamed_8
Caption: Click here for additional data file
Genes (6): ETAA1, FOXM1, MMS22L, RAD51, UBE2V2, XRCC2

Column: Table_1.xlsx-Sheet2-Unnamed_9
Caption: Click here for additional data file
Genes (5): CDC7, ESCO2, MMS22L, RAD51, RAD54L

Column: Table_1.xlsx-Sheet2-Unnamed_10
Caption: Click here for additional data file
Genes (5): CDKN2D, ESCO2, MCM8, RECQL, UBE2N

Column: Table_1.xlsx-去重-RIF1; Table_1.xlsx-Sheet3-RAD51AP1
Caption: Click here for additional data file
Genes (36): ANKLE1, ATAD5, BRIP1, CDC7, CDKN2D, DDIAS, DEK, DTL, ESCO2, ETAA1, FANCB, FOXM1, ISG15, MCM10, MCM8, MMS22L, MRE11, MSH5, NEIL3, PIDD1, PMS2, POLA1, POLQ, RAD51, RAD51AP1, RAD54L, RECQL, RFC4, RIF1, SLF1, SPDYA, TRIM25, UBE2N, UBE2V2, WDR76, XRCC2
